Paper: PMC8564519 (part 2 of 3)
Gene lists read by software from the paper's tables and supplementary files (Rummagene). Names were converted to human gene symbols, whatever the organism studied; row order is not kept.

Column: 41467_2021_26447_MOESM5_ESM.xlsx-differentially_expressed_genes-Unnamed_5
Caption: LGALS3BP, we generated human induced pluripotent stem cell (iPSC)-derived cerebral organoids (COs)38 (Supplementary Fig. **1**)  Supplementary Data 1
Genes (2007): AAAS, AACS, AAK1, ABCA3, ABHD17B, ABHD3, ABL2, ABRACL, ACAA2, ACAT2, ACIN1, ACLY, ACP1, ACSL3, ACSL4, ACSS2, ACTB, ACTG1, ACTR1A, ACTR1B, ACVR2A, ADA2, ADAM17, ADAM23, ADAMTS6, ADAMTS9, ADGRA1, ADGRG1, ADGRV1, ADIPOR2, ADM5, ADNP, ADRA2A, AEBP2, AFF4, AFG2B, AFP, AGO3, AHDC1, AIFM1, AK5, AKAP17A, AKAP5, AKAP8L, AKIRIN1, AKIRIN2, AKR1C1, ALDH16A1, ALDH18A1, ALDOA, ALG13, ALKBH3, AMBN, AMD1, AMFR, AMMECR1, AMOTL1, AMOTL2, ANAPC11, ANAPC16, ANK3, ANKLE2, ANKRD10, ANKRD12, ANKRD18B, ANKRD36B, ANKRD36C, ANKRD37, ANKRD49, ANO5, AP1M1, AP1S2, APBB2, APOA1, APOA2, APOO, AR, ARF6, ARFGAP2, ARHGAP11A, ARHGAP11B, ARHGAP21, ARHGAP33, ARHGEF10, ARHGEF26, ARHGEF7, ARID1A, ARID2, ARID4B, ARIH1, ARL13B, ARL17B, ARL4C, ARMCX6, ARNT2, ARPC2, ARPC3, ARRDC4, ARX, ASB13, ASCL1, ASF1B, ASGR1, ATAD2, ATAD5, ATCAY, ATF1, ATF4, ATF7IP, ATG2A, ATOSB, ATP11C, ATP13A2, ATP2A2, ATP5F1B, ATP5IF1, ATP5MC3, ATP5MF, ATP5MG, ATP5MJ, ATP5PB, ATP5PD, ATP5PF, ATP5PO, ATP6V0B, ATP6V0E1, ATP6V1G1, ATP6V1G2, ATRNL1, ATXN2, ATXN2L, AUTS2, AVIL, B3GAT2, B4GALNT1, B4GALT4, BACC1, BAG3, BAG4, BAIAP2, BARD1, BASP1, BAZ1A, BAZ2B, BBLN, BBX, BCAR1, BCAS4, BCHE, BCL2, BCL7A, BCL7B, BCORL1, BEX3, BEX4, BEX5, BICC1, BIN1, BIRC5, BKGD, BLM, BLVRA, BMP7, BMS1, BNIP2, BNIP3, BOD1, BORCS7, BPNT2, BPTF, BRD2, BRD4, BRD9, BRF2, BRI3, BRIP1, BRK1, BRPF3, BSDC1, BSG, BTBD6, BTBD7, BTF3, BTG1, BUB1B, C11orf58, C11orf96, C12orf75, C17orf75, C1D, C1orf198, C1orf52, C2orf42, C2orf80, C3orf38, C4orf46, C6orf136, C9orf72, CACHD1, CACNB3, CADM2, CALM1, CALM2, CALR, CAMSAP1, CAPN2, CAPN7, CAPNS1, CARD8, CAT, CAVIN4, CBX6, CC2D1A, CCAR1, CCDC144A, CCDC59, CCDC85C, CCDC88C, CCM2, CCNB1IP1, CCND2, CCNG2, CCNI, CCNL1, CCNL2, CCT8, CCZ1, CD24, CD81, CD99L2, CDC25A, CDC25B, CDC27, CDC42BPA, CDC42EP4, CDC6, CDC7, CDCA2, CDCA5, CDH2, CDH20, CDH23, CDH4, CDIP1, CDK1, CDK11A, CDK16, CDK17, CDK8, CDK9, CDKL5, CDKN1A, CDKN1B, CDKN2AIP, CDKN2C, CDR2, CDT1, CEBPZOS, CELF1, CEMIP2, CENPE, CENPF, CENPH, CENPK, CENPN, CENPO, CEP290, CEP295, CEP350, CEP85, CERS6, CFAP20, CFAP410, CFDP1, CFL1, CFLAR, CHAF1B, CHCHD10, CHCHD2, CHCHD6, CHD1, CHD7, CHEK1, CHERP, CHFR, CHKA, CHL1, CHMP2A, CHMP4B, CHMP5, CHN2, CHORDC1, CHPT1, CHRDL1, CHST10, CHST15, CHTOP, CIAO1, CIAO2B, CIAPIN1, CIBAR1, CIRBP, CISD1, CITED2, CKAP2, CKS1B, CKS2, CLASP2, CLCN6, CLIP1, CLK1, CLK4, CLP1, CLSPN, CLTA, CLVS1, CNOT2, CNOT6L, CNPY4, CNTLN, CNTNAP2, COL11A1, COL26A1, COL3A1, COL4A2, COL6A1, COL9A3, COMMD2, COMMD3, COMMD7, COMT, COP1, COPG2, COQ8B, CORO7, COTL1, COX4I1, COX5A, COX5B, COX6A1, COX7A2, COX7A2L, COXFA4, CPD, CPE, CPOX, CPSF4, CPSF7, CPT1C, CRB2, CREBRF, CREBZF, CRIP2, CROCC, CRTAP, CRYZ, CS, CSMD2, CSNK1D, CSNK1G2, CSPG5, CSPP1, CSRNP3, CSTB, CTBP1, CTDNEP1, CTNNAL1, CTNNB1, CTNND1, CTPS1, CTPS2, CTSB, CUL1, CUTA, CXCR4, CXXC4, CYB5B, CYB5R3, CYBC1, CYC1, CYFIP1, CYTH1, DAAM1, DAG1, DAGLB, DAPK1, DAZAP2, DBF4, DCAF1, DCAF4, DCLK2, DCN, DCP1A, DCTN3, DCX, DDHD1, DDIT3, DDIT4, DDX19A, DDX39A, DDX3X, DDX3Y, DDX5, DDX6, DEDD2, DEGS1, DENND5A, DEPDC1B, DEPTOR, DERL3, DGKB, DHCR24, DHCR7, DHFR, DHRS4, DHX15, DHX9, DIAPH1, DIAPH2, DIAPH3, DIP2C, DIPK2A, DKK3, DLG1, DLK1, DLL1, DLST, DLX1, DLX2, DLX5, DNAAF9, DNAJA1, DNAJB1, DNAJC12, DNAJC9, DND1, DNER, DNM1, DNM1L, DNM2, DPP6, DPY30, DPYSL2, DPYSL4, DSTYK, DTL, DUOX1, DUSP1, DUSP10, DUSP12, DUSP14, DYM, DYNC1LI1, DYNLL1, DYNLL2, DYNLRB1, DYNLT1, DYRK2, E2F3, E2F4, EBF2, EBF4, EBP, EBPL, ECSIT, EDEM2, EDF1, EEF1A1, EEF1A2, EEF1B2, EEF1G, EFNB1, EFNB2, EFS, EHBP1, EHD1, EID1, EIF1, EIF1AY, EIF2S2, EIF2S3, EIF3E, EIF3F, EIF3H, EIF3I, EIF4A2, EIF4G3, EIF5, ELAVL3, ELF2, ELMO1, ELOB, ELOC, ELOVL2, ELOVL5, ELOVL6, EMC10, EMC6, EMC8, EMC9, EML1, EMP2, EMSY, EMX2, ENTPD6, ENTREP3, EP300, EP400, EPB41L2, EPC1, EPHA3, EPHA6, EPHA7, EPS8, ERC1, ERGIC1, ERH, ERICH1, ERO1B, ERP29, ERV3-1, ESCO2, ESD, ESR2, ETNK1, EVL, EXOG, EXT2, EZH2, FABP3, FABP5, FADS1, FADS2, FADS3, FAM107A, FAM117B, FAM124A, FAM131B, FAM133B, FAM13B, FAM13C, FAM162A, FAM168A, FAM184B, FAM241B, FAM78B, FAM89B, FANCA, FANCD2, FANCG, FANCI, FAR1, FASN, FAT4, FBRSL1, FBXL12, FBXL20, FBXL3, FBXO17, FBXO21, FBXO33, FBXO46, FBXO5, FCHO1, FDFT1, FDPS, FEZF1, FEZF2, FGD4, FGF12, FGF13, FGFBP3, FHL2, FIGN, FJX1, FKBP10, FKBP11, FKBP3, FKBPL, FLNA, FLOT2, FLRT3, FLVCR1, FMNL2, FNBP1, FNBP4, FNIP1, FNIP2, FOS, FOXG1, FOXK2, FOXN3, FOXO3, FOXRED2, FRMD4B, FRRS1L, FRY, FSIP2, FTH1, FTL, FUCA2, FUS, FUT8, FUZ, FZD1, FZR1, G3BP1, GABARAPL2, GADD45A, GADD45G, GADD45GIP1, GAL3ST3, GALNT14, GALNT2, GANAB, GAPVD1, GAS1, GAS2L3, GATAD1, GATAD2B, GCFC2, GDAP1L1, GDF15, GEMIN8, GET1, GFOD2, GGCX, GGT7, GHITM, GHRL, GINS2, GIPC1, GJC1, GK, GKAP1, GLCE, GLG1, GLI3, GLUD1, GNAI1, GNAL, GNAQ, GNG2, GNPNAT1, GOLGA6L10, GOLIM4, GOLM1, GOLM2, GOT2, GPAT4, GPATCH8, GPC1, GPC2, GPC4, GPHN, GPM6B, GPR108, GPR137C, GPR161, GPR19, GPR82, GPRC5B, GPT2, GPX1, GRIA1, GRIN2B, GRIPAP1, GSE1, GSK3A, GSK3B, GSX2, GTF2H2, GTF2I, GTF2IRD1, GTF3C5, GTF3C6, GUK1, GUSB, GYG2, H1-0, H1-2, H2AC6, H2AX, H2BC21, H2BC5, H3-3A, H3-3B, HABP4, HAPSTR1, HCFC1, HCN3, HDAC3, HDAC6, HDAC9, HDGF, HDIP1, HEBP1, HEBP2, HELLS, HERC2, HERPUD1, HES1, HES5, HES6, HEY1, HINT1, HIPK2, HJURP, HLA-B, HLA-DMA, HMBOX1, HMGA1, HMGB3, HMGCR, HMGCS1, HMGN1, HMGN2, HMGN3, HMGN5, HMGXB4, HNRNPA0, HNRNPA1, HNRNPA1L2, HNRNPA2B1, HNRNPAB, HNRNPC, HNRNPH1, HNRNPL, HNRNPUL1, HPCAL1, HS6ST2, HSD17B12, HSD17B7, HSF2, HSP90AA1, HSP90AB1, HSP90B1, HSPA13, HSPA5, HSPA8, HSPH1, HTRA1, IAH1, IARS2, ICA1L, ID1, ID3, ID4, IDH1, IDH2, IDI1, IER5, IFFO1, IFI16, IFI44L, IFRD1, IGDCC3, IGF2, IGF2BP1, IGF2BP2, IGFBP4, IGSF1, IGSF11, IGSF3, IGSF9, IK, IL17RC, IL1RAPL1, IMMT, ING1, ING2, ING3, INO80, INSIG1, INTS3, INTS6, INTU, IP6K1, IPO7, IPO9, IQCB1, IQGAP2, IQSEC1, IRF2BP1, IRS2, ISG20L2, IST1, ITM2B, ITM2C, ITPRIP, JADE1, JAG1, JAKMIP2, JAM2, JMJD6, JPH4, JUN, JUND, KANSL1, KANSL2, KAT6A, KAT6B, KATNBL1, KCMF1, KCNIP1, KCNN3, KCTD5, KDM2A, KDM2B, KDM5A, KDM5C, KDM5D, KHSRP, KIAA0319L, KIAA1549, KIAA2013, KIF18B, KIF1B, KIF20A, KIF21B, KIF23, KIFC1, KLF10, KLF11, KLF6, KLF7, KLHDC2, KLHDC8A, KLHL15, KLHL20, KLHL35, KLHL5, KMT2A, KMT2C, KMT2D, KMT2E, KMT5C, KNL1, KNSTRN, KPNA2, KPNA6, KPNB1, KRTCAP2, KTI12, LAG3, LAMB1, LAMTOR5, LAPTM4A, LARP1, LARP1B, LASP1, LBH, LBR, LDAF1, LDB2, LDHB, LDLR, LEF1, LEMD2, LGALS1, LGALS3BP, LHFPL6, LILRB3, LIMCH1, LIN54, LIN7A, LIPG, LITAF, LIX1L, LMBR1L, LMF2, LMNB1, LMO1, LMO2, LMO3, LONRF1, LPAR2, LPAR4, LPCAT4, LRAT, LRCH2, LRIG1, LRIG3, LRP11, LRP6, LRR1, LRRC37A2, LRRC37B, LRRC41, LRRC7, LRRN1, LSAMP, LSM3, LSS, LTA4H, LTBP4, LUC7L2, LUC7L3, LUM, LYPD1, LYRM4, MACF1, MACIR, MAGED1, MAGI1, MAGI3, MALT1, MAMLD1, MANF, MAOA, MAP1A, MAP1LC3A, MAP2, MAP2K2, MAP2K3, MAP3K13, MAP4K5, MAP6D1, MAPK14, MAPK4, MAPKAPK5, MAPRE1, MAPRE2, MARCKS, MARCKSL1, MARK3, MASP1, MAST2, MASTL, MAX, MBIP, MBNL2, MCL1, MCM3, MCM7, MCMBP, MCTS1, MDH1, MDK, MECP2, MED13L, MED16, MED17, MED24, MED26, MEGF9, MEIS2, MELK, MEN1, MEST, METAP2, METTL17, MEX3A, MEX3B, MFAP4, MFF, MFHAS1, MFNG, MFSD2A, MGME1, MGMT, MGP, MGRN1, MGST1, MGST3, MICAL3, MICU3, MID1, MID1IP1, MIDN, MIMS2, MIS18BP1, MITF, MLXIP, MMAB, MMADHC, MMP15, MMP17, MMS22L, MN1, MNAT1, MND1, MNT, MOB3B, MORC3, MORF4L2, MPHOSPH9, MPZL1, MRPL13, MRPL21, MRPL41, MRPL51, MRPS17, MRPS30, MSH6, MSI1, MSMO1, MT-ATP6, MT-CO1, MT-CO2, MT-CO3, MT-ND1, MT-ND3, MT-ND4, MT-ND4L, MT-ND5, MT1X, MT3, MTA1, MTCL2, MTF1, MTF2, MTM1, MTMR3, MTMR4, MTMR9, MTPAP, MTRFR, MTSS1, MUC20, MUTYH, MVD, MVK, MXD1, MXD3, MXRA8, MYBL2, MYC, MYCN, MYH10, MYH7B, MYL5, MYL6, MYNN, MYO19, MYO6, MYOM2, NAA16, NAA25, NACA, NACA2, NAIP, NAMPT, NAP1L1, NAP1L3, NARS1, NASP, NBEAL1, NBPF1, NBPF9, NCALD, NCKAP5, NCKAP5L, NCOA1, NCOR1, NCSTN, NDE1, NDN, NDST4, NDUFA12, NDUFA13, NDUFA5, NDUFA7, NDUFAB1, NDUFAF1, NDUFB10, NDUFB11, NDUFB5, NDUFB7, NDUFB9, NDUFC2, NDUFS2, NDUFS5, NDUFV2, NEBL, NECTIN2, NECTIN3, NEDD1, NEDD8, NEK6, NELL2, NEO1, NES, NETO2, NEUROD1, NFAT5, NFATC3, NFIB, NFIX, NFKBIA, NHLH2, NHSL2, NIN, NINL, NIPSNAP1, NKAIN3, NKAIN4, NKRF, NLGN1, NLGN4X, NLGN4Y, NLRP2, NME4, NMRAL1, NMT1, NNAT, NOL4, NOMO3, NONO, NOVA1, NOVA2, NPAS3, NPAT, NPEPPS, NPTX1, NR1D2, NR2E1, NR2F1, NR2F2, NRM, NRN1, NRP1, NRXN2, NRXN3, NSD2, NSDHL, NSMCE3, NSUN2, NT5M, NTAQ1, NTRK2, NTRK3, NUAK2, NUCB1, NUCLEOLIN, NUDCD3, NUDT11, NUDT14, NUDT3, NUFIP2, NUMB, NUP153, NUP98, NUSAP1, NUTF2, NXPH4, NXT1, NYNRIN, OAT, OAZ1, OBSL1, OCIAD2, ODC1, ODR4, OFD1, OLFM1, OLFM3, OPHN1, ORAI2, ORC1, ORC6, OS9, OSBP, OSBPL10, OSBPL11, OSER1, OTUD1, OTUD4, OTUD5, OTX1, P3H1, PABPC1, PABPC4, PACRGL, PAFAH1B1, PAFAH1B2, PAG1, PAK1, PAK3, PALM, PALS1, PAM, PANK1, PAPOLA, PARD3B, PARK7, PARPBP, PAX6, PAXBP1, PBK, PBX1, PCBP4, PCDH11X, PCDH18, PCDH19, PCDHB15, PCDHB16, PCDHB2, PCDHB9, PCDHGB6, PCF11, PCGF6, PCSK1N, PCSK7, PCSK9, PCYT2, PDCD5, PDCD6IP, PDCD7, PDE4D, PDE7A, PDIA3, PDP1, PDPN, PDS5B, PDXDC1, PDZD8, PEA15, PEBP1, PEF1, PEG10, PEG3, PELI1, PEX19, PEX6, PFDN2, PFDN5, PFKFB3, PFKL, PGAP1, PGBD5, PGD, PGM1, PGM2L1, PGP, PGRMC2, PHACTR3, PHB2, PHC1, PHF11, PHF19, PHF5A, PHLDA1, PHLPP1, PHPT1, PHTF2, PI4K2A, PI4KB, PID1, PIK3C2A, PIK3IP1, PIK3R2, PIK3R3, PIM1, PIM2, PIR, PITPNC1, PJA1, PKD2, PKIB, PKMYT1, PKP4, PLA2G3, PLA2G6, PLCG2, PLCH1, PLCH2, PLEKHF2, PLEKHG4B, PLGLB1, PLP1, PLP2, PLPP3, PLPPR1, PLPPR5, PLXNA1, PLXNA2, PLXND1, PMAIP1, PMP2, PMS2, PNMA1, PNP, PNPLA3, PNPLA4, PNRC1, POC1A, POGZ, POLA1, POLD1, POLDIP3, POLR2J3, POLR2L, POMGNT1, POMP, POU2F1, POU2F2, POU3F2, PPAT, PPDPF, PPIA, PPM1A, PPM1B, PPM1D, PPP1R10, PPP1R12A, PPP1R14C, PPP1R17, PPP1R1B, PPP2CB, PPP2R3A, PPP2R3B, PPP2R5C, PRAG1, PRC1, PRCC, PRDX4, PRELID1, PRKAB1, PRKCB, PRKCSH, PRKX, PRMT7, PRPF38B, PRPF8, PRPS1, PRPS2, PRRC2A, PRRC2B, PRRT2, PRTFDC1, PRXL2B, PSMA1, PSMA3, PSMA4, PSMA7, PSMB5, PSMB6, PSMD8, PSPC1, PSRC1, PTBP1, PTBP2, PTCD3, PTH2R, PTK2, PTN, PTPN12, PTPRN2, PTPRZ1, PTTG1IP, PTX3, PUDP, PVR, PXMP4, PYGB, QKI, QPRT, QRICH1, QSOX1, R3HDM2, RAB11A, RAB11B, RAB1B, RAB21, RAB26, RAB2A, RAB30, RAB31, RAB33A, RAB3B, RAB40C, RAB4B, RAB5B, RAB5IF, RABGGTB, RAC1, RAD51AP1, RAD9A, RAF1, RAI1, RALGAPA2, RAP2C, RAPGEF2, RAPH1, RASA1, RASA2, RASA4, RASSF2, RBBP4, RBBP6, RBBP7, RBM12, RBM14, RBM15B, RBM23, RBM25, RBM3, RBM38, RBM39, RBM5, RBM7, RBMX, RBMXL1, RC3H1, RCC1, RCC2, RCCD1, RDH11, REL, RFX1, RFXAP, RGMA, RGS12, RGS2, RGS3, RHNO1, RHOB, RIC3, RIIAD1, RIMKLB, RNASEH2A, RNASEK, RND1, RND3, RNF103, RNF112, RNF138, RNF139, RNF149, RNF168, RNF169, RNF180, RNF216, RNF24, RNF4, RNF44, RNF8, RNGTT, ROCK1, RORB, RPL11, RPL12, RPL13A, RPL15, RPL17, RPL18A, RPL19, RPL21, RPL22L1, RPL24, RPL26, RPL26L1, RPL27, RPL35, RPL36A, RPL37, RPL37A, RPL38, RPL39, RPL41, RPL7, RPLP0, RPLP2, RPRD1B, RPRD2, RPS10, RPS11, RPS13, RPS15, RPS17, RPS18, RPS19, RPS2, RPS21, RPS26, RPS27A, RPS27L, RPS29, RPS3A, RPS4X, RPS6KL1, RPS7, RPS9, RRAGC, RRM1, RRM2, RRP36, RSBN1L, RSL24D1, RSRC1, RSRC2, RTL8A, RTL8C, RTRAF, RUMY2, RUMY3, RUSC1, RUSF1, S100A11, S1PR1, SAE1, SAP18, SAP30, SC5D, SCAF4, SCAI, SCAMP4, SCD, SCG5, SCML1, SCRG1, SDF2L1, SEC61B, SEC61G, SELENOP, SELENOW, SEMA3B, SEMA4B, SEMA4C, SEMA5A, SEMA5B, SERAC1, SERF2, SERPINH1, SERTAD1, SESTD1, SETD5, SF1, SF3A2, SF3B6, SFI1, SFMBT1, SFPQ, SFSWAP, SGCE, SGO1, SGSM3, SGTA, SH2D3C, SH3BGRL3, SH3GL3, SH3GLB1, SH3PXD2A, SH3RF1, SHB, SHD, SHF, SHLD3, SHPRH, SIGIRR, SIRAL2, SIRPA, SKA3, SKIDA1, SKP1, SLA, SLC11A2, SLC16A2, SLC16A7, SLC17A6, SLC1A3, SLC1A6, SLC25A1, SLC25A14, SLC25A29, SLC25A36, SLC25A4, SLC25A44, SLC25A5, SLC25A6, SLC27A1, SLC2A6, SLC35A1, SLC35A2, SLC37A3, SLC38A2, SLC4A8, SLC71A1, SLCO5A1, SLF1, SLIT1, SLITRK5, SLK, SMAD1, SMAD2, SMARCA1, SMARCC2, SMC4, SMDT1, SMG1, SMIM13, SMNDC1, SMPD4, SMS, SMURF2, SNAP25, SNCAIP, SNCB, SNRK, SNRPA, SNRPC, SNRPF, SNTB2, SNU13, SNX27, SNX3, SON, SORCS3, SORD, SOWAHC, SOX11, SOX2, SOX21, SOX4, SOX6, SOX9, SP3, SP8, SPAG5, SPATA13, SPATC1L, SPATS2L, SPC25, SPCS1, SPECC1, SPG7, SPIDR, SPINK5, SPOCK1, SPOPL, SPSB4, SPTY2D1, SQLE, SRC, SREBF2, SREK1IP1, SRF, SRGAP1, SRGAP2B, SRGAP2C, SRGAP3, SRI, SRP14, SRP9, SRRD, SRRT, SRSF10, SRSF2, SRSF3, SRSF6, SSB, SSBP1, SSBP2, SSBP3, SSH2, SSR4, SST, ST3GAL1, ST3GAL6, ST6GALNAC5, ST8SIA1, ST8SIA2, STARD13, STARD4, STMN1, STMN2, STMN4, STMP1, STOX2, STRA6, STRN3, STX16, SUB1, SUCLG1, SUMO1, SUN2, SUPT7L, SUV39H2, SVIL, SVIP, SYAP1, SYBU, SYNDIG1, SYT11, SYT4, SYT6, TAB1, TAB2, TAC3, TACC2, TAF1D, TAF9, TAF9B, TAFA5, TALDO1, TAMM41, TBCB, TBK1, TBL1X, TCEAL1, TCEAL2, TCEAL3, TCEAL4, TCEAL5, TCEAL8, TCEAL9, TCERG1, TCF20, TCF25, TCF3, TCF7, TCF7L2, TCOF1, TDRKH, TEAD3, TENM4, TENT2, TENT4B, TERF2IP, TET1, TFAP2C, TFCP2, TFE3, TGM4, THAP1, THAP11, THAP12, THOC7, THSD4, THUMPD1, THUMPD3, TIA1, TINF2, TIPARP, TK1, TKT, TLCD3A, TLE3, TLE4, TLE5, TLK1, TMA7, TMCC1, TMED7, TMED9, TMEM129, TMEM147, TMEM150C, TMEM184B, TMEM200C, TMEM245, TMEM39A, TMEM41B, TMEM47, TMEM50A, TMEM70, TMEM97, TMSB15B, TMSB4X, TNFRSF19, TNFRSF25, TNPO1, TNPO2, TNRC6A, TNRC6C, TOB2, TOGARAM1, TOP2A, TOPORS, TOR1AIP2, TOX2, TP53I11, TPI1, TPT1, TRA2A, TRA2B, TRAF3, TRAK1, TRAP1, TRAPPC2, TRAPPC4, TRAPPC6A, TRIB2, TRIL, TRIM11, TRIM8, TRMT112, TRO, TSC22D1, TSC22D2, TSG101, TSPAN4, TTC19, TTC28, TTC9B, TTF2, TTR, TTYH1, TTYH3, TUBA1C, TUBB, TUBB2A, TUBB2B, TUBB3, TUBG1, TWSG1, TXLNG, TXNDC16, TXNDC17, TYK2, TYMS, TYW3, UBA1, UBAP1, UBB, UBE2B, UBE2QL1, UBE2R2, UBE2T, UBE2V2, UBE3C, UBL3, UBL5, UBN1, UBQLN1, UBR3, UBR7, UBTD2, UBXN2A, UCHL1, UCK1, UCP2, UHRF1, ULK2, UNK, UQCR10, UQCRB, UQCRC2, UQCRFS1, UQCRH, URI1, USP11, USP13, USP18, USP22, USP32, USP34, USP42, USP5, USP7, USP8, USP9X, USP9Y, USPL1, UTP18, UTY, UXS1, UXT, VANGL2, VASH1, VBP1, VCAM1, VCAN, VCP, VDAC2, VEPH1, VEZT, VOPP1, VPS13B, VPS51, VPS53, VRK1, WAC, WASHC1, WDR1, WDR43, WDR47, WDR59, WDR76, WFS1, WHAMM, WIPF2, WNK1, WNT7A, WNT7B, WSB2, WSCD1, WTAP, XAB2, XBP1, XPO7, XRCC1, XXYLT1, YAF2, YARS2, YBX1, YJU2, YPEL3, YTHDC1, YTHDC2, YTHDF2, YTHDF3, YY1, ZBTB10, ZBTB11, ZBTB16, ZBTB2, ZBTB20, ZBTB22, ZBTB35, ZBTB44, ZC3H12C, ZC3H15, ZC3H7A, ZCCHC18, ZCCHC3, ZDHHC9, ZFAND5, ZFHX4, ZFP1, ZFP28, ZFP36L1, ZFP36L2, ZFP69, ZFX, ZFY, ZIK1, ZMIZ1, ZMYM2, ZMYM5, ZNF138, ZNF140, ZNF16, ZNF174, ZNF184, ZNF195, ZNF207, ZNF219, ZNF250, ZNF254, ZNF263, ZNF266, ZNF273, ZNF276, ZNF280D, ZNF286A, ZNF335, ZNF350, ZNF37A, ZNF385D, ZNF404, ZNF408, ZNF414, ZNF420, ZNF428, ZNF43, ZNF430, ZNF454, ZNF462, ZNF512, ZNF516, ZNF544, ZNF548, ZNF554, ZNF558, ZNF559, ZNF562, ZNF566, ZNF568, ZNF570, ZNF574, ZNF581, ZNF593, ZNF608, ZNF618, ZNF622, ZNF639, ZNF669, ZNF675, ZNF680, ZNF689, ZNF692, ZNF703, ZNF704, ZNF714, ZNF721, ZNF724, ZNF738, ZNF74, ZNF784, ZNF785, ZNF791, ZNF821, ZNF823, ZNF829, ZNF84, ZNF875, ZNF880, ZNF90, ZNF92, ZNF93, ZNG1A, ZRSR2, ZSCAN18, ZSWIM6, ZYX
